Paper: PMC3431909
Source: Rummagene, which extracts columns of genes from supplementary tables. Genes are given as human symbols even where the study used another organism, and not in the table's order.

Column: pone.0040686.s001.xlsx-Sup_Table_1-Gene_Symbol
Caption: Suite Version 5.0 (MAS5), 3,954 for Robust Multiarray Analysis (RMA), and 4,009 for GC-RMA; **Table S1**  A list of each gene that was significantly altered in CP. Gene_ID is affymetrix microarray spot ID. Ratio is expression ratio of CP to typically developing controls. P-values are listed for all 3 summarization algorithms used.(XLSX)  Click here for additional data file
Genes (1188): RTCA, HDDC2, TMEM50B, HACD2, IFRD1, AK2, RHBDF1, KPNA5, SNAPC3, TRIM27, STUB1, DNAJB6, CDK4, NLK, KRR1, DBN1, FBN1, DNMT3A, PPIG, LTN1, CARS2, MED28, ABRAXAS2, ZMIZ1, ELOA, ZMYND11, KTN1, BUB3, NPEPPS, BBS4, AKAP13, GSDME, MXRA5, ANGPT1, BCAP29, PPP1R15A, UBAP1, TGFBRAP1, CAPZA2, CFAP46, ARF1, TMEM140, ROGDI, ERGIC2, TENT5A, GPD2, SCRN3, SLC25A5, UBR2, WASL, ALPK3, YY1, RIPOR2, LMNA, HNRNPUL2, CLPB, RMND5A, SZRD1, U2AF1, MOCS2, MRPL24, P4HA2, ESD, RFX7, AFF1, TRAPPC13, CRADD, SPTLC1, PRCP, UGGT2, TWF2, CALHM2, SDC2, DCUN1D1, LRRC59, ACACA, PAPOLA, TSPAN8, DEGS1, GTF2H4, OSGIN2, IL6ST, SLC25A28, ZBTB43, UPF3A, TMSB10, VAMP8, TPPP3, OSBPL8, RNF11, THRB, HIRA, LRRC17, TOB2, RNF146, MYOZ2, MXRA7, PKM, PTPRE, HOXC11, CHMP4A, TRIM23, NID1, ZFAND6, SORT1, SNX13, PFKM, RANBP1, CALCOCO2, HUS1, OSBPL1A, KDM4A, CD47, MYBPC2, TSLIG2, IDH3A, GPD1, PKD2, PIGT, PSMB6, C1orf56, GMPS, RABEP1, CEP85, CNOT9, DCUN1D4, MYH7B, RIC8B, PFKFB1, R3HCC1L, ZNF544, UFL1, OXR1, BCCIP, CBLL1, TGFB3, MCAM, HSPB2, RBM25, MAGED2, COL3A1, PSME3, GFPT1, TTBK2, OAT, ACVR2B, MCFD2, VCAN, SCAF11, TGFBI, SNTB1, PTBP1, CYP2J2, GDE1, PKIG, DCLK1, ANK3, TM4SF1, TEAD3, IGF2BP2, USP48, MVK, CLPTM1, TYROBP, MTRF1, OGDH, SRP54, ZNF329, THAP1, DONSON, SMG1, EIF4A2, NID2, PARVB, HACD1, EFNB2, S100A10, YWHAQ, ECM2, RINT1, TUBA1A, SSR2, NDST1, RAB2A, EMD, NUTF2, PPP1R3A, WBP1L, CTSZ, ASNSD1, AHSA1, MAP3K14, RPL3, FYN, PCYOX1, NNMT, MAP6D1, SLC22A4, SRSF6, UBE2V2, TAX1BP3, STK38L, ARPC5, BMPR2, UCHL5, ZC3H11A, VBP1, DUSP3, PAK1, IDE, GNAI3, RHOC, AIDA, PPM1A, MAPK12, MSTN, NKTR, FLNB, CYB5B, ASB4, ZNF688, DLAT, VRK3, SUPV3L1, PIP5K1A, HLCS, ANXA5, LAMA2, RING1, PRPS1, NES, AGL, MYOF, MRPS15, MPPED2, GAS7, HSPA9, SLC16A10, HNMT, SRPK3, WDR77, CKAP4, PCGF1, MAPKAP1, NCOA3, MYD88, TAF1D, PAIP1, ZNF136, GPT, PACSIN2, TPRKB, SELENOW, IGFBP3, TRAPPC8, ENSA, KCMF1, UBE2G1, HDGFL3, TRMT2B, CFAP20, GAB1, DCHS1, NGLY1, DGKD, PPIB, CFL1, TOPBP1, SF3B2, RASSF2, SPTAN1, IRF2, OTUD4, CCN1, NEK7, DLK1, YIPF6, STEAP4, DCAF17, AXL, ZNF148, LDB1, PTPRM, DPYSL3, C11orf24, HEMK2, SLC25A12, PEA15, H2BC12, DNPH1, LOXL1, RNF128, REXO4, TUG1, ZFP36L2, ADAM17, RBM22, NOAZFP, MICAL2, IGFBP5, CTSA, IL10RB, KPNA3, NDC1, NFATC3, PNISR, TNNI2, LIFR, COL15A1, COL1A1, DNM1L, LAPTM4A, NISCH, USP4, CNOT8, FXR1, MCM6, PLTP, CAPZB, ANGPTL2, CTNNA3, KDM3B, AIMP1, RAB5IF, MRTFB, RSL24D1, PSME1, PCOLCE2, CRISPLD2, ILRUN, NCALD, PLAAT1, SMC1A, POLA1, RAB5C, TBC1D4, BRD2, HERPUD1, ADH1C, CTNNAL1, MAPK9, PRSS23, NRBF2, SPTB, SMAD5, ZFYVE9, LASP1, COL1A2, TNFRSF12A, TBC1D16, CDC42BPA, PCDH9, CPED1, SRRM2, GLCE, MEOX2, EPS15L1, DDAH2, FCGR2B, OLFML2B, DPT, TRAF5, ISOC2, PITX2, FBXW11, GAS2L1, LGALS3BP, ZSCAN18, KDELR3, RBM38, NMT2, PRKAB2, POLB, MED21, CAPN6, ASF1A, CERK, RGS2, GATM, ZNF556, TTC3, ANXA1, PANK4, NOL3, ARPC2, SMYD2, MRPS14, HOMER3, CEBPG, CMTM6, CHSY1, EEF2, TNFAIP6, ATRNL1, NOTCH2, CHCHD3, POPDC3, JOSD1, PHTF2, PBX2, ACTN4, SLC12A2, DPYSL2, NEBL, TCF7L2, HSPA4, MED7, RPN1, CAP1, USP24, HSPA2, ANXA6, MMP2, RHOBTB1, OSER1, IGSF3, AASDHPPT, PGLS, SOS2, KRIT1, BSG, MVP, AK1, MPPE1, OAZ1, ZNF654, PDAP1, CSTF2T, AGO1, ZC3H15, PSD3, MRPL34, PSMD3, TAF15, FCER1A, DNAJC7, MCL1, PDZRN3, OCRL, PSMF1, RPRD1A, ANKRD36B, RNF141, USP15, HOXA9, TMED9, RBCK1, AR, GMPR, LAMC1, ZFAND3, NMRK2, BRD7, FAM171A1, PURA, ABITRAM, JAK2, KCNS3, KLHL20, TNPO1, TXNRD1, PGAM2, SDC4, CCSER2, GLRX, POPDC2, ABR, STX7, COLEC12, SFPQ, CUTA, EXTL1, MAP2K5, PPT1, RHOB, JUND, ST3GAL5, CLINT1, PCYT1A, SOX4, AVIL, GUSB, ARL5A, PDLIM2, TNPO3, KLF11, PRPF40A, SART3, GTF2H5, RAB35, HIPK3, MGP, APC, CDK5RAP1, SNTB2, UBN1, FAT1, SEMA3C, KDM6B, TRAPPC3, EPM2A, PPID, C3AR1, RNF41, CYREN, SF3B1, NIBAN1, BCLAF1, PLAGL2, MYOM2, HBEGF, PPP1R26, P2RY1, AKAP12, PHACTR2, NOC3L, KAT5, AURKAIP1, MTERF4, MYLIP, RHOQ, UBE2M, SGCE, THAP9, FADS3, NT5E, DIAPH2, ZBTB18, ZNF24, BCL7B, HOXC8, TGFB1I1, UBE2D4, ADGRL2, EXT2, TMEM230, SLC25A40, RXRG, EMP1, GGPS1, UFSP2, TNS3, PHKB, YWHAZ, SEC31A, CLPX, ZNF629, MKNK2, PLK2, ENPP4, CSPP1, ATF7IP, BAG2, NCKAP1, STOML2, MIS12, SLN, DMPK, NAMPT, MAVS, MXRA8, EPRS1, CNBP, RMI1, STIP1, RAB14, HMGN2, MBNL2, UBR5, TCAP, ZNF576, CRIP1, VSIG4, TRIM8, DDX6, IRS1, EIF2AK3, SMARCA2, CAPRIN1, THOC2, CEP68, ARMC8, CRCP, PARM1, FAM168A, PXDN, MS4A4A, LRRFIP1, ADPRM, VTI1B, CHD1L, PROS1, ZMYM5, ERCC3, KAT6B, REST, DPM3, RNF114, C6orf120, LGR4, CEP104, NOC2L, KLHL21, PGK1, PPP4R3A, UBE2E3, BECN1, EPB41, CAMK2N1, RAP1GDS1, SUCLG1, PROM1, AIMP2, ZNF32, MCOLN1, TULP3, XPO4, SRSF8, PSMA4, RNF125, CYB5R3, DR1, PDPK1, COL4A4, ZCCHC4, MPI, STX12, COL4A1, IFT74, SRPX, MFAP5, LAMP1, CD93, CERT1, SFRP4, APIP, SNX7, TRMT1L, BHMT2, EOGT, TAB2, ACSL3, SFXN3, FUS, THBS2, USP9X, EDF1, KHSRP, NFIX, SNRNP35, LAMA4, FN1, NEDD4, UEVLD, CRYZL1, TNNT3, GPRC5C, MEST, FAM114A1, MAP2K6, NT5C2, SEC23A, IMPA2, UTP11, CD44, WIPF1, PLCG2, SYPL1, LPL, LY96, C1R, COL5A1, SERINC1, PKN2, HEXIM1, RIN2, UBQLN2, ATP6V1C1, MNDA, CLMN, PKIA, POLR2F, PSMA7, ENO3, TLE1, KLF9, SNX27, CCDC6, ZCCHC24, MID2, MARCKSL1, ZNF432, EBAG9, MLLT10, PHF20, UBE2W, C7orf25, OAZ2, GABARAP, ARIH1, FMO2, CD248, KLF6, RAB7A, EFEMP1, APOOL, TPST2, PTGDR2, SRI, KIF3B, COPS5, IL6R, WDR1, CHRDL1, ACLY, MAPT, PLPBP, GTF2E1, TPD52L2, CNOT4, ISLR, PPP4R1, COL5A2, COL4A2, COQ7, COX6A1, GPRC5B, METTL16, STIMATE, TMED10, PMEPA1, SEC23IP, TCFL5, TUBB6, TTC1, RSRC1, ERH, PLXDC1, CCN2, CAVIN2, YIPF5, YAP1, TMEM33, ADD3, MOB4, SENP2, PHKG1, CNNM4, BACE1, UBE2I, RAD23A, PEX2, DCAF16, ACP1, CD14, LAMB1, TNKS2, NFIL3, RPL3L, ACKR3, MEOX1, XAF1, USP2, DIPK1A, ARHGAP29, SPART, SRRT, RLF, NRIP1, PREP, SERPING1, CPEB3, GYPC, FLNC, HMGCS1, EVL, RAD1, ATP2A1, LGR5, UBE2D1, AKAP8L, TM9SF4, PRMT1, RBM3, SHMT1, SF3A3, TRMT5, SLC7A2, RARB, PTTG1IP, PDGFRL, ZNF652, GNL3L, QDPR, CLCN3, MCUR1, RPL6, KLHL2, COL6A1, EIF3E, CSF1R, SYNE3, KDR, FUZ, PLCL1, PEX3, FKBP9, RNF14, EDEM3, CSRP2, YWHAE, FBXL4, EPOR, LSM12, TMEM135, TMBIM6, ARL6IP5, TSPYL1, AKIRIN1, KIN, PENK, PLEKHB1, RPA4, GPC1, RXRA, EHD2, NDRG2, PLS3, DDI2, INSIG1, YBX3, MAPK14, PHF3, EGR1, PROCR, SELENOT, NFIC, UTRN, DAB2, DVL3, CCDC47, NUFIP1, SEC24D, CDC42SE1, PSMB5, AP2B1, MLF1, THBD, ACTB, ZNF394, BRAP, FKBP11, PLXNA1, NEO1, TCF7L1, STARD7, GID4, CEBPD, MATN2, ADD1, TUBA1B, HCLS1, SCYL3, LAPTM5, MAX, LPAR1, MMD, PPP1R2, AFTPH, HECA, H2AZ1, FEM1C, HPRT1, CTSK, SUMO1, GGH, NAPG, HOXA10, TUBD1, MT1X, SPOP, FCER1G, AGO2, TRIM32, FDFT1, STAT6, CNNM3, RMDN1, USP53, GIN1, PTPN1, RPS6KB1, ECSIT, RNF121, GM2A, COL14A1, PSMC3, RYR3, ASPH, OSGEPL1, HSPG2, RCAN1, TSPAN3, C1S, SLC16A3, CPT1A, RIDA, RNF13, PPP2CA, GSK3A, HEY1, FAM216A, SGSH, APEH, PTGES3, TMEM11, COL6A2, AAMP, PALS1, LMO4, PTPN4, SNAP23, CLEC3B, RALA, TUSC2, GADD45G, CAPNS1, DESI2, SGCB, UPF1, CYP4B1, NR1D2, TMED2, ITM2C, CD46, EIF4B, LRP1B, MSN, ITCH, NCBP1, TPP2, INSIG2, UBXN4, CACNA2D1, CAMK2B, CALR, SUCLA2, PADI2, HYAL4, HOXA5, PFDN6, MLEC, FLRT2, OGA, THAP11, PSTPIP2, FLAD1, UBE2H, TXNDC5, ING2, RACK1, H2BC5, USP10, USE1, MAPRE3, PSMD4, F8, EIF4EBP2, ZNF195, RRP1B, ATRX, MXD4, PFKFB3, ABCA8, TSC22D3, CD99, PRKAR2A, CCDC88A, PRKAG1, TFAM, FLNA, SYNPO, RCHY1, KIAA0586, OLFML1, XPO7, RANBP9, EXOG, GOLPH3L, TTC4, SYNCRIP, RCOR3, FZD10, CA4, ESF1, CDK9, CD163, SLC9A2, CAP2, SREK1IP1, PDP1, HOMER1, CGGBP1, ATP6V1G1, CLASRP, COLQ, RTN2, SRRD, ARMC1, CRIP2, PNPLA4, MAP2K3, POLR2C, UBFD1, VCAM1, FBXO38, TEAD1, FBLN2, FKBP5, BAX, C14orf132, SMUG1, ZNF512B, HERC1, PGM1, TFE3, MET, MYO1C, SKIC3, COA7, BRWD1, DEXI, COX17, OGN, COL21A1, FAP, CD81, PCMT1, CD38, CREB1, GALNT7, C17orf75, AUTS2, NDUFV2, SHC1, IVNS1ABP, TFIP11, CLTC, NUDT21, FOLR1, COIL, PXDC1, COX11, ITGB6, ST13, SLC37A4, EMP3, HIF1A, NRBP1, AMFR, TNFAIP2, HTRA1, ASAP2, WWP1, FSTL1, ANXA7, IMP3, PTPN14, PDGFD, ZBTB38, FHL5, BCL7A, HOXB9, PARD3, CCL2, G3BP1, PDE4B, EXOC5, PALLD, SYNJ2BP, RAB31, SNX2, EPB41L3, APMAP, ANKRD12, SPARC, RORA, LIMA1, INVS, DCTN4, BCL2, COL18A1, NFYB, GAS1, RGL1, SMC3, ZBTB6, ACACB, ADNP2, ELP3, GSTZ1, VEZF1, RNF5, PGAM1, ANXA2, CCND1, RNF167, PLAU, UPK3A, F13A1, PHF10, MRPL42, VIM, STAMBP, CCND2, FAS, EIF2S3, USP11, SSX2IP, GRSF1, VKORC1, PLEKHF2, SLC36A1, ELOVL1, KAT2B, FGF2, SDCBP, TMEM106B, ADAMTSL3, CHRNB1, ARHGAP6, SERPINH1, KBTBD2, CLIC1, RUFY2, SYNE2, LRCH3, WDR73, PDLIM7, ZBTB11, TMEM43, EEA1, ITGAM, CCDC69, CILP, TXNIP, ZNF253, COG4, PPP1CC, ARK2N, H1-2, HGSNAT, UBE2G2, DDX3X, LMAN1, AIFM1, EID1, BASP1, YME1L1, MAPK8, TBC1D1, TVP23B, ANKRD46, RANBP2, CTTN, LYVE1, ACTG1, MRPS16, SUPT4H1, CEP170, GCH1, EHD4, SCYL2, AKTIP, MYH3, MIA2, BEX4, LUM, PMP22, HSF2, CFD, CHFR, ITM2A, TIMP1, RBM10, AGGF1, CD302, SRPRB

Column: pone.0040686.s004.xlsx-Sup_Table_4-Gene_Symbol
Caption: stiffness and 50 genes had a significant negative correlation (Table 3A, 3B; Figure 4; **Table S4**)  Genes significantly correlated with passive stiffness measurements on fibers and fiber bundles. (XLSX)  Click here for additional data file
Genes (280): MEOX2, TGFB3, YWHAZ, RNF14, KLF9, DPYSL3, GYPC, IL10RB, KDM4A, PIGT, COL3A1, ZNF512B, GTF2H5, OSBPL8, PDPK1, ZNF652, RAB31, CYP4B1, NT5E, TLE1, ZNF544, CRISPLD2, COL18A1, SNTB2, CRIP1, DMPK, SGCE, PLK2, MPI, AK2, ACTB, G3BP1, RAB7A, BCL7B, AIFM1, SSR2, ZNF576, AHSA1, COL14A1, CHFR, ITGAM, ZFAND6, GNL3L, SEC24D, PENK, RINT1, FAM216A, WDR1, STOML2, IMP3, SOX4, RASSF2, CSTF2T, ZNF329, MYH7B, ACVR2B, CALCOCO2, TMSB10, SRPK3, RAP1GDS1, FLRT2, VCAM1, PSMB5, PAPOLA, TENT5A, ARPC5, THBD, GFPT1, TOPBP1, CCDC47, SNTB1, NDRG2, SLC36A1, RIC8B, SMUG1, GOLPH3L, TXNIP, LIMA1, CTTN, COL4A1, COL1A2, DR1, NOAZFP, DCAF17, HOXC11, TRIM23, COL1A1, AP2B1, COL21A1, NOC3L, MIA2, PXDC1, KLHL20, AKAP8L, PFKFB1, SFXN3, CYP2J2, OXR1, COL6A2, PDE4B, HCLS1, SERPINH1, NID2, OSER1, COX17, SNX2, TEAD3, ADPRM, ESF1, PPP4R3A, MYOZ2, PLAU, WDR73, ADAMTSL3, PLS3, COL5A2, PSMD3, PREP, XPO7, TSC22D3, UTP11, IMPA2, TIMP1, PDLIM2, PHKG1, MSN, POLA1, FCER1A, LRRC17, MCOLN1, HSPG2, GGH, C11orf24, ANKRD12, HACD1, NES, NID1, ARHGAP29, PTPRE, CNNM3, ZSCAN18, CD302, AKAP12, SLC25A12, RUFY2, RNF5, P4HA2, PSME3, NRBF2, PLPBP, SKIC3, USP9X, PRSS23, CCND2, RMND5A, BCLAF1, LUM, MXRA5, UCHL5, DONSON, PLCL1, USP2, MED7, KDR, TUBD1, ACACB, CPT1A, LRRFIP1, DEGS1, MOB4, TNFRSF12A, MCFD2, ARHGAP6, PTTG1IP, ATP6V1G1, MBNL2, CNOT9, SRPRB, SMC1A, GATM, COL5A1, SRPX, ITGB6, CSF1R, LGALS3BP, NFIC, TRIM8, ENPP4, COLEC12, PPP1R26, C6orf120, USP48, MOCS2, PTBP1, PSMA4, APEH, LY96, PLXNA1, GPC1, CCL2, PSME1, ACTG1, PEX3, MID2, CD93, SRSF6, OLFML2B, ZBTB11, PTGES3, PXDN, TPST2, MED21, CEBPD, RPL3, RBM22, ANXA7, EXOG, ADAM17, JAK2, KIN, PPID, DGKD, KCNS3, PPIB, MNDA, VTI1B, LAPTM5, MLLT10, MCM6, TUBA1A, PROS1, PURA, NMT2, MET, ZNF556, BACE1, UPK3A, UBE2H, CUTA, TAX1BP3, COL4A2, SF3A3, CLIC1, UBE2I, PPP1R15A, DVL3, ARL5A, CRADD, CAPN6, LAMB1, NOL3, PTGDR2, GCH1, AFTPH, CAMK2N1, OGN, FHL5, YWHAQ, COL4A4, TOB2, MAP2K5, ALPK3, C1S, RHBDF1, UBE2D4, SPOP, OSBPL1A, GPT, AUTS2, FKBP11, SF3B1, MARCKSL1, HEY1, PARVB, DLAT, CLMN, MAPK14, RIDA, AIMP1, COX11

Column: pone.0040686.s007.xlsx-Sup_Table_7-Gene
Caption: the Cepheid SmartCycle (Sunnyvale, CA) with primers designed specific to each gene of interest (**Table S7**)  Similarity between upper and lower extremity transcriptional studies of skeletal muscle in ceregbral palsy. The list of genes that are significantly regulated in the same direction with cerebral palsy between the current study in hamstring muscle and a previous study in wrist muscle. Only 13 genes were up-regulated in both and only 6 down regulated in both. The 13 up-regulated genes were significantly over-represented in the 4 extracellular matrix gene ontologies listed.(XLSX)  Click here for additional data file
Genes (13): COL4A2, TRIM63, COL1A2, COL4A3, PVALB, NEB, IGF1, DMD, GAPDH, IGFBP5, MYH1, MSTN, FBXO32

Column: pone.0040686.s006.xlsx-Sup_Table_6-Unnamed_1
Caption: with only 19 genes significantly altered in the same direction between the two studies (**Table S6**)  Significantly over-represented ontologies from genes with positively or negatively significantly correlated with fiber or bundle passive stiffness. Category, Observed, Expected, and multiple testing adjusted p-value (adjP).(XLSX)  Click here for additional data file
Genes (13): SFPQ, CHRDL1, COL21A1, SEC31A, CILP, MATN2, PDGFRL, TCF7L2, LRRC17, UPF3A, ECM2, ADD3, MFAP5

Column: pone.0040686.s006.xlsx-Sup_Table_6-Unnamed_3
Genes (5): MT1X, TRAPPC3, CEBPD, PFKFB3, BSG
